Paper: PMC12475484
Source: Rummagene, which extracts columns of genes from supplementary tables. Genes are given as human symbols even where the study used another organism, and not in the table's order.

Column: 41598_2025_Article_16558.nxml-Table_1-Marker
Genes (16): SDC1 CXCR4 CD5 CCR7 SPN SELL CXCR5 CD81 CD180 CD38 CD14 CD19 CD84 CD27 CD24 ROR1
